Paper: PMC9296070 (part 3 of 21)
Source: Rummagene, which extracts columns of genes from supplementary tables. Genes are given as human symbols even where the study used another organism, and not in the table's order.

Column: cd-21-0291_supplementary_table_3_suppst3.xlsx-GBM018_Re-3-Ensembl_Gene_ID; cd-21-0291_supplementary_table_3_suppst3.xlsx-GBM018_Re-3-Gene_Name
Caption: Click here for additional data file
Genes (34): PPP1CC, MGAT5B, ENO4, CACNA2D4, LRP2, COL1A2, GRAMD1C, OR7D2, FCN1, DLGAP4, KLF14, LMX1A, VPS50, HCN1, CYP4F12, C1QTNF12, EPHB6, COQ9, AMACR, G0S2, AGAP2, OR1I1, GDF10, MLIP, GFUS, FLRT2, CCER1, CRTC1, EGFR, TCL1B, ZSCAN5A, NCR1, ZNF608, ENTPD7

Column: cd-21-0291_supplementary_table_3_suppst3.xlsx-GBM030-1-Ensembl_Gene_ID; cd-21-0291_supplementary_table_3_suppst3.xlsx-GBM030-1-Gene_Name
Caption: Click here for additional data file
Genes (17): OR4F16, NOTCH2, ART1, FAM47C, LGR5, KCNH2, ZP3, DOCK7, CELSR1, DNMBP, DSC2, PTPN9, IQCF3, AIG1, TERT, TKTL2, THADA

Column: cd-21-0291_supplementary_table_3_suppst3.xlsx-GBM030-2-Ensembl_Gene_ID; cd-21-0291_supplementary_table_3_suppst3.xlsx-GBM030-2-Gene_Name
Caption: Click here for additional data file
Genes (31): VPS13B, PKHD1L1, COMMD10, TMEM259, ART1, TRPV6, CELSR1, INTS5, DSC2, NMBR, KCNN4, DOCK7, TERT, KCNH2, AIG1, GRIA4, LGR5, CEP250, TRRAP, ZP3, PHF3, LIMK1, HCN4, TKTL2, IQCF3, CDC27, THADA, PKP2, DNMBP, DMXL1, NOTCH2

Column: cd-21-0291_supplementary_table_3_suppst3.xlsx-GBM031_Re-1-Ensembl_Gene_ID; cd-21-0291_supplementary_table_3_suppst3.xlsx-GBM031_Re-1-Gene_Name
Caption: Click here for additional data file
Genes (31): POTEG, CYP3A7, OR51B5, GLG1, DUOXA1, TRIM58, ADAT3, MAGEL2, DEDD2, OR51L1, GPR155, TSC1, SPSB1, SIN3B, HMCN1, FBRSL1, EGFR, NLRP9, DAB2IP, HSPA6, ANKRD20A1, GRXCR1, ALDH1L2, DUSP22, AARS2, NRDC, UNC13D, SORCS1, MADD, UFL1, C17orf58

Column: cd-21-0291_supplementary_table_3_suppst3.xlsx-GBM031_Re-2-Ensembl_Gene_ID; cd-21-0291_supplementary_table_3_suppst3.xlsx-GBM031_Re-2-Gene_Name
Caption: Click here for additional data file
Genes (28): SIN3B, TRIM58, FBRSL1, ALDH1L2, SPSB1, GRXCR1, C17orf58, UNC13D, NLRP9, MADD, CYP3A7, HSPA6, DAB2IP, MAGEL2, UFL1, OR51B5, EGFR, AARS2, TEX11, HMCN1, NRDC, DUOXA1, ADAT3, SORCS1, OR51L1, DUSP22, DEDD2, GPR155

Column: cd-21-0291_supplementary_table_3_suppst3.xlsx-GBM031_Re-3-Ensembl_Gene_ID; cd-21-0291_supplementary_table_3_suppst3.xlsx-GBM031_Re-3-Gene_Name
Caption: Click here for additional data file
Genes (28): TRIM58, DUOXA1, MAGEL2, SPSB1, OR51B5, ADAT3, NRDC, HMCN1, GRXCR1, RELL2, SORCS1, UFL1, ALDH1L2, CYP3A7, AARS2, OR51L1, C17orf58, EGFR, DUSP22, DEDD2, UNC13D, MADD, HSPA6, DAB2IP, SIN3B, FBRSL1, GPR155, NLRP9

Column: cd-21-0291_supplementary_table_3_suppst3.xlsx-GBM031_Re-4-Ensembl_Gene_ID; cd-21-0291_supplementary_table_3_suppst3.xlsx-GBM031_Re-4-Gene_Name
Caption: Click here for additional data file
Genes (36): OR51B5, DAB2IP, SORCS1, MADD, SIN3B, HMCN1, CYP3A7, NRDC, ADAT3, EGFR, AMY1A, GPR155, NLRP9, POTEG, UFL1, ANKRD20A1, FYCO1, AARS2, C17orf58, MAGEL2, OR51L1, SPSB1, HSPA6, AMY1B, FBRSL1, PTPRF, DUSP22, ABCB7, AP3D1, DEDD2, GRXCR1, UNC13D, ALDH1L2, DUOXA1, QSER1, TRIM58

Column: cd-21-0291_supplementary_table_3_suppst3.xlsx-GBM032-1-Ensembl_Gene_ID; cd-21-0291_supplementary_table_3_suppst3.xlsx-GBM032-1-Gene_Name
Caption: Click here for additional data file
Genes (18): EGFR, ZNF761, DOCK5, WASHC2C, SH3PXD2A, SV2B, OR2A7, FARSB, KRT13, MFHAS1, CYLC2, SLIT1, SYT16, CAVIN1, MBD3, LAYN, HELZ, MBD4

Column: cd-21-0291_supplementary_table_3_suppst3.xlsx-GBM032-2-Ensembl_Gene_ID; cd-21-0291_supplementary_table_3_suppst3.xlsx-GBM032-2-Gene_Name
Caption: Click here for additional data file
Genes (16): ZNF761, SH3PXD2A, SACK1B, LAYN, EGFR, SV2B, CAVIN1, MFHAS1, DOCK5, MBD4, OR2A7, KRT13, WASHC2C, SYT16, SH3RF2, CYLC2

Column: cd-21-0291_supplementary_table_3_suppst3.xlsx-GBM032-3-Ensembl_Gene_ID; cd-21-0291_supplementary_table_3_suppst3.xlsx-GBM032-3-Gene_Name
Caption: Click here for additional data file
Genes (17): WASHC2C, KRT13, ZNF761, LAYN, SV2B, MBD4, SH3RF2, OR2A7, WASHC2A, SACK1B, CAVIN1, EGFR, DOCK5, MFHAS1, SH3PXD2A, SYT16, CYLC2

Column: cd-21-0291_supplementary_table_3_suppst3.xlsx-GBM032-4-Ensembl_Gene_ID; cd-21-0291_supplementary_table_3_suppst3.xlsx-GBM032-4-Gene_Name
Caption: Click here for additional data file
Genes (13): DOCK5, MBD4, ZNF761, MFHAS1, SACK1B, CYLC2, KRT13, LAYN, CAVIN1, SYT16, SH3PXD2A, EGFR, SV2B

Column: cd-21-0291_supplementary_table_3_suppst3.xlsx-GBM047_Re-1-Ensembl_Gene_ID; cd-21-0291_supplementary_table_3_suppst3.xlsx-GBM047_Re-1-Gene_Name
Caption: Click here for additional data file
Genes (26): AMBRA1, SLC22A24, ATRN, TYW1, LCT, BAZ2B, TP53, F2RL3, ATF7, NETO1, PIK3CA, CFAP97, PGRMC2, ADAM2, PIEZO1, ANPEP, DNAH5, SLC5A11, THBD, FH, PCDHA4, TRANK1, PDLIM7, TMCC2, TMEM132D, HTR3A

Column: cd-21-0291_supplementary_table_3_suppst3.xlsx-GBM047_Re-2-Ensembl_Gene_ID; cd-21-0291_supplementary_table_3_suppst3.xlsx-GBM047_Re-2-Gene_Name
Caption: Click here for additional data file
Genes (46): ADAM2, XKR9, PPP1R14A, OCLN, COL6A5, DACT3, CFAP97, OR8I2, SLAMF1, PSD3, OR4D6, RDH14, TTLL5, RPSA, WDR62, CDC42BPB, ARHGAP36, SLC22A24, SLC22A2, SLURP1, C2CD5, PLEKHH2, MCTP2, ANPEP, ENG, ACAD8, ZNF440, OR4C16, AMBRA1, ZBTB2, USP38, FARP1, F2RL3, ECHDC3, TP53, FH, CERS6, SIGLEC7, TMEM132D, RYR1, NUDCD1, POLQ, EPS8L2, PIK3CA, SPOPL, SEC63

Column: cd-21-0291_supplementary_table_3_suppst3.xlsx-GBM047_Re-3-Ensembl_Gene_ID; cd-21-0291_supplementary_table_3_suppst3.xlsx-GBM047_Re-3-Gene_Name
Caption: Click here for additional data file
Genes (24): CFAP97, SLC5A11, ANPEP, ATF7, AMBRA1, SLC22A24, TYW1, LCT, PIEZO1, THBD, PIK3CA, BAZ2B, TMCC2, TMEM132D, F2RL3, POLQ, ATRN, TP53, HTR3A, ADAM2, DNAH5, TRANK1, PDLIM7, PGRMC2

Column: cd-21-0291_supplementary_table_3_suppst3.xlsx-GBM051-1-Ensembl_Gene_ID
Caption: Click here for additional data file
Genes (9): RASA1, SPINK4, SERPINB2, BAIAP3, GIMAP4, EIF2B3, ALG12, SLC43A1, DYSF

Column: cd-21-0291_supplementary_table_3_suppst3.xlsx-GBM051-1-Gene_Name
Caption: Click here for additional data file
Genes (10): DYSF, SPINK4, RASA1, PALM2AKAP2, EIF2B3, BAIAP3, ALG12, SLC43A1, GIMAP4, SERPINB2

Column: cd-21-0291_supplementary_table_3_suppst3.xlsx-GBM052-1-Ensembl_Gene_ID; cd-21-0291_supplementary_table_3_suppst3.xlsx-GBM052-1-Gene_Name
Caption: Click here for additional data file
Genes (24): MKLN1, CHST13, DDX46, DDX19B, ARL4A, MAPK15, NLRP9, KIAA1549, CLEC17A, CENPC, NOP53, TEP1, USP36, MYH2, NF1, GPR85, SGK2, REG3A, U2AF1L4, GUCY2F, MDN1, CENPE, CPXM1, PCIF1

Column: cd-21-0291_supplementary_table_3_suppst3.xlsx-GBM052-3-Ensembl_Gene_ID; cd-21-0291_supplementary_table_3_suppst3.xlsx-GBM052-3-Gene_Name
Caption: Click here for additional data file
Genes (8): DDX19B, ST6GAL2, DDX46, OTOF, U2AF1L4, NLRP9, MAPK15, USP36

Column: cd-21-0291_supplementary_table_3_suppst3.xlsx-GBM055-2-Ensembl_Gene_ID; cd-21-0291_supplementary_table_3_suppst3.xlsx-GBM055-2-Gene_Name
Caption: Click here for additional data file
Genes (43): PSG6, FGD5, STAT5B, IL18RAP, CLEC3A, ZNF560, SLC52A3, TECR, P4HA3, ACE2, CFAP43, TMEM52B, PKP1, CELA2A, ALPP, GRIN2A, ADAM30, MFSD6L, ADAM28, DOCK11, TFAP4, SECISBP2L, ABCG5, HYAL2, IFNLR1, HUNK, MUC17, GCK, HCN1, VAV1, CAPZA1, ARL13B, TP53, PTPRN2, BNC2, SSTR2, PMFBP1, MYOM3, ADAM18, CACNA2D4, CLIC6, ALKAL1, MGAT5B

Column: cd-21-0291_supplementary_table_3_suppst3.xlsx-GBM056-1-Ensembl_Gene_ID
Caption: Click here for additional data file
Genes (39): PRODH2, DRC11, CYYR1, MBTPS1, KIR3DL2, OR8U1, PCDHB15, CCN3, C3, LETM1, DSC1, PCDHA9, CYP2S1, OPN1MW2, OR2T3, OR2T34, CCDC13, KCNH1, AVPR1A, PRR19, KIR2DL3, DCST2, MFSD6L, OR2A7, SCTR, PXMP2, PIK3R1, ATP10B, GNAS, PCM1, SERPINB11, PLPPR5, KCNH7, OR5D13, PCDHB5, CDH9, EPHA6, NLRP5, ZNF479

Column: cd-21-0291_supplementary_table_3_suppst3.xlsx-GBM056-1-Gene_Name
Caption: Click here for additional data file
Genes (38): OR2T3, PCDHA9, C3, MBTPS1, PRODH2, OR2A7, OR5D13, CCDC13, PCM1, OPN1MW2, ATP10B, PLPPR5, PCDHB5, SCTR, CDH9, DRC11, GNAS, MFSD6L, DCST2, CYP2S1, AVPR1A, CYYR1, KCNH1, NLRP5, KIR3DL2, KIR2DL3, PIK3R1, EPHA6, OR2T34, OR8U1, PXMP2, PCDHB15, KCNH7, SERPINB11, ZNF479, LETM1, DSC1, PRR19

Column: cd-21-0291_supplementary_table_3_suppst3.xlsx-GBM056-2-Ensembl_Gene_ID
Caption: Click here for additional data file
Genes (44): EPHA6, KIR2DL3, SH3TC2, SLC6A11, MBTPS1, KCNH7, PIK3R1, CYYR1, MFSD6L, MCM5, PCDHB5, KCNH1, PRR19, DSC1, LETM1, OR8U1, PLPPR5, SCTR, PXMP2, KIF11, CYP2S1, OPN1MW2, CDH9, KIR3DL2, PCM1, CCN3, AVPR1A, NLRP5, GNAS, PCDHB15, OR5D13, SERPINB11, NECTIN3, OR2T34, PCDHB7, CDK13, ATP10B, PRODH2, DRC11, ZNF479, CCDC13, C3, CBLB, DCST2

Column: cd-21-0291_supplementary_table_3_suppst3.xlsx-GBM056-2-Gene_Name
Caption: Click here for additional data file
Genes (43): OR8U1, EPHA6, SCTR, C3, NLRP5, SH3TC2, PXMP2, CDK13, LETM1, PCDHB7, MCM5, OPN1MW2, CYP2S1, PRODH2, OR5D13, MFSD6L, CBLB, AVPR1A, CYYR1, KCNH7, DCST2, GNAS, CCDC13, MBTPS1, PCDHB5, PCDHB15, DSC1, NECTIN3, KIF11, KIR2DL3, PCM1, KCNH1, DRC11, PIK3R1, CDH9, OR2T34, PLPPR5, SERPINB11, KIR3DL2, ZNF479, PRR19, ATP10B, SLC6A11

Column: cd-21-0291_supplementary_table_3_suppst3.xlsx-GBM056-3-Ensembl_Gene_ID
Caption: Click here for additional data file
Genes (39): MBTPS1, DCST2, PCDHA9, SERPINB11, DSC1, OR8U1, PCDHB5, KCNH1, PIK3R1, CCDC13, PCM1, OR2A7, AVPR1A, DRC11, MFSD6L, KIR3DL2, OPN1MW2, CCN3, PCDHB15, LETM1, PXMP2, CDH9, ATP10B, NLRP5, SCTR, PRODH2, KCNH7, CYP2S1, CYYR1, OR2T34, PRR19, MYRIP, OR5D13, GNAS, ZNF479, C3, PLPPR5, KIR2DL3, EPHA6

Column: cd-21-0291_supplementary_table_3_suppst3.xlsx-GBM056-3-Gene_Name
Caption: Click here for additional data file
Genes (38): PXMP2, OR2A7, GNAS, MBTPS1, LETM1, EPHA6, MFSD6L, AVPR1A, ZNF479, OR8U1, KIR2DL3, PCDHB15, CYYR1, KIR3DL2, DSC1, CYP2S1, C3, SERPINB11, PRODH2, PCDHB5, KCNH7, DCST2, PRR19, OPN1MW2, OR2T34, NLRP5, MYRIP, PLPPR5, CDH9, SCTR, DRC11, PCM1, ATP10B, CCDC13, PCDHA9, PIK3R1, KCNH1, OR5D13

Column: cd-21-0291_supplementary_table_3_suppst3.xlsx-GBM059-1-Ensembl_Gene_ID; cd-21-0291_supplementary_table_3_suppst3.xlsx-GBM059-1-Gene_Name
Caption: Click here for additional data file
Genes (13): ITGA9, MAP3K6, SPEN, GLT8D2, MCF2L2, PREX2, KBTBD3, ALPI, NOBOX, SERPINA10, ANK2, ADGRB1, OR13C4

Column: cd-21-0291_supplementary_table_3_suppst3.xlsx-GBM059-2-Ensembl_Gene_ID; cd-21-0291_supplementary_table_3_suppst3.xlsx-GBM059-2-Gene_Name
Caption: Click here for additional data file
Genes (29): UGT2B11, OR13C4, SCN10A, SPHK1, BPI, MCF2L2, SPAST, SERPINA10, AKAP6, RGS21, OTOP1, MYLIP, ITGA9, NR2F1, KHSRP, FARP1, SPEN, PREX2, CACNA1C, ANK2, NOTCH3, ALPI, IQCB1, GRK3, MRGPRX3, ADGRB1, NOBOX, PGAP2, MAP3K6

Column: cd-21-0291_supplementary_table_3_suppst3.xlsx-GBM059-3-Ensembl_Gene_ID; cd-21-0291_supplementary_table_3_suppst3.xlsx-GBM059-3-Gene_Name
Caption: Click here for additional data file
Genes (9): AKAP6, SPHK1, NOBOX, KHSRP, PREP, HAL, MCF2L2, GAB2, LZTR1

Column: cd-21-0291_supplementary_table_3_suppst3.xlsx-GBM062-1-Ensembl_Gene_ID; cd-21-0291_supplementary_table_3_suppst3.xlsx-GBM062-1-Gene_Name
Caption: Click here for additional data file
Genes (35): JAKMIP1, LRRC7, IDH1, VPS13A, IDS, FER, KEL, IQGAP3, MALRD1, ANKEF1, RARRES2, AXIN1, DLG2, MS4A10, FHIT, BCL6B, TBC1D25, GLRA2, DENND6B, RAG1, ZNF507, HNRNPL, PAX3, SPDYE4, NUMA1, FUBP1, KCNJ15, LRRC1, REEP6, HS6ST3, SHROOM3, ADGRL2, PROSER3, ACTRT1, KLHL26

Column: cd-21-0291_supplementary_table_3_suppst3.xlsx-GBM062-2-Ensembl_Gene_ID; cd-21-0291_supplementary_table_3_suppst3.xlsx-GBM062-2-Gene_Name
Caption: Click here for additional data file
Genes (33): NUMA1, ANKEF1, IDH1, FUBP1, HTR1D, KEL, SPDYE4, FREM2, JAKMIP1, MALRD1, VPS13A, AXIN1, KCNJ15, ARHGEF17, SPRY3, LRRC1, SHROOM3, RAG1, LRRC7, MS4A10, BCL6B, TBC1D25, GLRA2, FHIT, ABCA7, RARRES2, ADGRL2, ACTRT1, FER, ZNF507, HS6ST3, TEF, PAX3

Column: cd-21-0291_supplementary_table_3_suppst3.xlsx-GBM062-3-Ensembl_Gene_ID; cd-21-0291_supplementary_table_3_suppst3.xlsx-GBM062-3-Gene_Name
Caption: Click here for additional data file
Genes (31): ZNF507, LRRC1, RAG1, SPDYE4, FUBP1, FHIT, DENND6B, MALRD1, NUMA1, RARRES2, HS6ST3, BCL6B, PAX3, ACTRT1, JAKMIP1, TBC1D25, ANKEF1, FER, OR5D13, IDH1, LRRC7, POLI, STK39, MS4A10, SHROOM3, VPS13A, KCNJ15, AXIN1, GLRA2, ADGRL2, KEL

Column: cd-21-0291_supplementary_table_3_suppst3.xlsx-GBM063-1-Ensembl_Gene_ID; cd-21-0291_supplementary_table_3_suppst3.xlsx-GBM063-1-Gene_Name
Caption: Click here for additional data file
Genes (29): RBBP6, PIK3CA, SLC12A3, MPL, CSMD2, PDGFRA, SLIT3, LYSMD3, DNAH7, TSPY3, NEIL3, HLA-DOB, ACVR1, WDR64, RANBP2, H4C7, SLC44A1, MAS1, NSD3, ALPP, OR2M4, ZNF770, PCM1, CNGA3, SYT17, OR8S1, CLEC4G, SPACA1, OR52K1

Column: cd-21-0291_supplementary_table_3_suppst3.xlsx-GBM063-2-Ensembl_Gene_ID; cd-21-0291_supplementary_table_3_suppst3.xlsx-GBM063-2-Gene_Name
Caption: Click here for additional data file
Genes (27): NSD3, RANBP2, AUTS2, MAS1, LYSMD3, SPACA1, SYT17, ACVR1, PIK3CA, PCM1, NEIL3, DNAH7, CNGA3, OR52K1, SLC44A1, WDR64, OR8S1, HLA-DOB, MPL, ZNF770, ALPP, TSPY3, RBBP6, SLIT3, CLEC4G, CSMD2, H4C7

Column: cd-21-0291_supplementary_table_3_suppst3.xlsx-GBM064-1-Ensembl_Gene_ID; cd-21-0291_supplementary_table_3_suppst3.xlsx-GBM064-1-Gene_Name
Caption: Click here for additional data file
Genes (9): MALRD1, PTEN, MMP13, PDE1B, OR52N5, PTPN14, RFX6, DRD4, TMEM219

Column: cd-21-0291_supplementary_table_3_suppst3.xlsx-GBM064-3-Ensembl_Gene_ID; cd-21-0291_supplementary_table_3_suppst3.xlsx-GBM064-3-Gene_Name
Caption: Click here for additional data file
Genes (9): HCN4, PTPN14, PDE1B, MMP13, TMEM219, GPR12, CELF4, MALRD1, OR52N5

Column: cd-21-0291_supplementary_table_3_suppst3.xlsx-GBM065_Re-1-Ensembl_Gene_ID; cd-21-0291_supplementary_table_3_suppst3.xlsx-GBM065_Re-1-Gene_Name
Caption: Click here for additional data file
Genes (399): ZNF638, NHERF4, ZNF554, FHIP2A, GBX2, RANBP2, TUT7, SYT16, CHST7, TELO2, KANK1, UGT1A1, DDX42, SIM1, MTHFD1L, ACTRT2, PRPF8, C11orf91, TMEM147, CHPF2, CDKN1B, NINL, CCDC71, PTPRU, CGAS, ZNF202, SLC24A5, ZNF746, SHC2, ECEL1, RP2, CDH17, LAMC1, SLC16A6, ARMC9, SEPTIN3, MX2, CCDC120, ACTL7B, NRTN, LGI4, PLCB1, NFKB1, TM9SF2, MTX1, SLC25A3, SLC9A3, LSMEM1, JMJD1C, FAM120C, MSH6, APPL1, KYAT1, RBBP5, CDA, TET3, SPATA4, LURAP1L, PUS1, GMEB2, SLC6A12, FRZB, FNIP1, NIPSNAP3B, TRPC4, IRAK4, FKBP4, NPR1, TRIM56, HCFC1, PANX2, SGMS1, PIWIL2, HNRNPA1L2, ANKMY1, BDNF, NUMBL, STXBP3, MUTYH, KDM4E, INPP5F, SORCS2, GMIP, ADCY2, BBS4, ANKRD44, CHD8, PLCB2, OR1L3, CCNA1, AMPH, LTBP2, GGN, OR4D1, SPANXN1, CCDC144A, CLCNKA, YARS2, DLC1, PCDH19, OR6C68, PDK4, GATAD2A, SYT13, LPL, OLFM3, YBX3, SOX5, KCNK6, LRRC8B, NRXN3, CTU2, FAT4, PLXNA2, ORC1, HSPA6, NOD2, CLCN6, AP1S3, ASPHD2, RNF19A, HOOK2, GDF15, C11orf58, LACTB2, LHX2, SEC23IP, NECAB3, CPM, FZD9, CDH23, ZNF629, DPF1, ZSWIM8, CENPE, BICD1, NR2C2AP, KCTD15, TPO, DACT2, NDUFAF3, GAB1, LDB2, NKTR, ADGRB3, LPP, NUMA1, ZFP30, PCDH8, REXO5, SLC12A4, KCNU1, DDX59, HOXD9, NOP14, PCDHGA3, ZNF407, TRABD2A, LRP3, STK11, RPF1, ANKH, EMSY, MAP3K9, ITSN1, SBF2, ITGB4, GPRASP3, DYRK3, DST, DCHS1, EFR3B, EPC2, ATRX, C11orf16, ZC3H12B, SRRM5, E2F2, PCDHA1, ZDHHC23, TLX1, FMO4, PLEC, OSBPL1A, ECE2, CFAP44, CHD1L, PCDHGA1, NLRP1, YTHDF1, LAMA5, WWC1, KIAA1549, CPZ, SYNE2, ZXDB, DAB2, UBA1, HIVEP1, SCNN1G, DZIP1L, MKRN3, THAP9, TP53, STK11IP, RPRD2, NRP2, ZNF140, ERCC5, LMBR1, HSF1, NDUFAF2, CRYBG1, PTPN23, NDUFS2, SPTAN1, SULT1C4, VSIG1, SETD4, ITIH4, CATSPERT, SIRPD, NCOR1, ACSL3, ATL1, ATP6V1B2, TXLNA, MESP1, CC2D1A, BCL7B, ZDHHC13, ZNF175, MAFA, LIN7C, CFAP91, SQSTM1, RASIP1, SOAT2, SH3PXD2A, CHKB, STIM1, FASN, PIK3CD, RAB3C, CFAP100, SCN8A, CASKIN1, KASH5, TMEM214, ADRA1B, IFT140, CUZD1, ZCCHC24, CSGALNACT1, CWF19L1, MYADML2, POU3F4, SOCS1, SBF1, DENND5A, SLIT3, TSEN54, RESF1, RNF213, IQGAP1, MYSM1, UBXN11, SNCAIP, ADO, ZFYVE16, MYO1G, SATB2, DOP1B, PPP1R12C, SPTLC1, GABBR2, GNA15, SLC39A8, COL26A1, CHST8, SMURF1, POLR1F, SIRT5, BCL2L2, BEST3, FAM193A, AREL1, OR9A2, GABRG2, SCYL2, LMO7, RPS18, MEX3D, ASTN1, TCEANC2, VCAN, SUGP2, PPFIA4, C1QTNF5, PAK1, TIMD4, ZCWPW1, BECN1, NR2F1, PAX4, ZNF776, ACACB, STX10, DMXL2, PPARGC1B, FLACC1, PCDH12, UBR4, LRRC74A, TTYH2, MMP14, CARD10, DYNC1H1, ATN1, UPP1, NHSL2, ZBTB26, TRAT1, NAV2, PPFIA2, LPAR4, EHBP1L1, FER1L6, TENT4A, BSN, GGA3, DENND4A, SYNE1, YJEFN3, FANCI, KLHL5, SECISBP2L, CNTNAP3, ZNF496, FBXW2, PRKD2, BAIAP2L2, PTGR3, SHOC1, TRAPPC6A, THRA, NCOA6, KIAA1217, MANEAL, FFAR4, RPS13, HIF3A, A2ML1, SMARCA4, TRAPPC8, OPLAH, DAPP1, ZNF253, MAP3K14, ANOS1, MUC17, HIP1, ALDH4A1, H2BC14, LPAR3, BCAN, TCF3, PARP12, SH3RF2, SLC60A1, CLU, DGLUCY, SLC35D2, BTBD18, COL4A5, SLC44A3, DISP2, FASLG, COL28A1, PCDHGC3, ATF7, CALHM1, AKAP12, GTF3C5, UNC5C, ASB9, ITGA7, CEP95, CCT6A, ESRP2, METTL3, ADGRL2, SP3, PPP1R15B, ZNF33A, SON, MAP2, ARFGEF3, TAF1L

Column: cd-21-0291_supplementary_table_3_suppst3.xlsx-GBM065_Re-3-Ensembl_Gene_ID; cd-21-0291_supplementary_table_3_suppst3.xlsx-GBM065_Re-3-Gene_Name
Caption: Click here for additional data file
Genes (399): TDRD6, MYO9B, UGGT2, DNAI3, ZNF142, TBL1X, FLNC, SYNDIG1, HK2, AMPH, KANSL2, NTN1, ZBTB9, ANK2, MCMDC2, BATF2, BTBD18, RHOH, RNF34, ZBTB33, SPANXN1, PLA2G2F, CACNA1D, HTT, SLFNL1, ACACB, CCDC71, KRT74, TRPC4, HMCN1, NRXN3, PITPNM2, PCDHGA1, QRICH2, SLC39A8, ADO, NF1, FZD9, C19orf47, SRXN1, BFSP2, BBS4, BAIAP3, SLC35C1, MRPL24, MRPL17, KDM3B, CTAGE9, CCDC178, USP19, CTU2, ERCC5, ZKSCAN7, VPS53, HIF3A, ABHD17A, TRPV2, TUT7, ZC3H12A, JMJD6, DLG5, NWD1, MPV17L2, SPATA31H1, ATF6B, IMPDH1, SLC9A2, PGM2L1, CLEC16A, ALS2, TSHZ1, LRP1, RALGDS, NCLN, ZFYVE16, PI4KA, CRTAC1, DVL3, GPR161, TMCO1, TPCN1, PIK3R4, MROH2B, ELF4, WNT9B, POMT2, PHKB, AP1S3, TXNDC2, HINT2, NIBAN2, SLMAP, KCNK16, TARBP1, DAPP1, CYB561, VPS13D, NDUFAF3, GABRG2, ERRFI1, NPTXR, MAP1B, PSMC5, FADS2, CDA, NBAS, TRAT1, SEZ6L, NCKAP1L, PCDH12, SNAPC4, ABHD16A, MSH6, NOP2, ANKS4B, PTGR3, EPS8L2, TBL3, FASLG, DCAF12, TMEM65, TFR2, MLF1, C11orf16, FRS2, IMPDH2, CEP78, MRNIP, DHRS2, NFKB1, UGT1A7, KLHL5, DEFB136, AOX1, PARP12, CCDC110, VPS37C, NDUFAF2, ERBB2, ZXDB, EHD1, AGER, CMTM7, BCL7B, FCGBP, CLU, TAF5L, INTS6L, P2RY14, CYBRD1, SLC12A4, KCNB2, NOD2, TGS1, LRRC28, TEX15, TPPP, MYH7, ACSL3, TRIL, INHA, MYO5C, FOLR2, CXCL1, LPAR3, LHX2, STARD13, CYTH4, EXTL3, ZNF629, STIM1, RTN3, ANXA6, BRPF3, PRKD1, RIGI, BIRC2, UST, SRRM5, ZNF439, NOS3, RAB6A, LRRC74A, ARID1A, IFT88, ITGAM, MRPL14, UBQLN1, ITPR2, THRA, EPAS1, HPF1, DIDO1, ZNF33A, NCOR1, CIAO1, ARID1B, METTL25, TMEM53, STARD7, SPATS2, HDAC2, ZNF382, CLMP, TAF9, ZCCHC24, SULT1C4, CMTM4, SCN8A, P4HB, FGD6, NPPC, APPL2, ZFYVE26, PTPRM, RFPL1, CFAP100, KANK1, MTOR, ZSCAN12, SLC6A14, COX5A, CLCN3, SLC38A2, SYBU, EP400, TP53, ZGLP1, ANKRD13D, LRTM2, OR6C68, TLN1, PKD1, CEBPA, TET3, MYO18A, AR, CDK13, PTCRA, STRN, RBL1, ATR, DYNC1H1, DST, RAD9A, MTHFD1, TBXT, PRKAA2, DICER1, PON3, ADRA1B, STRA6, HERC1, KCTD15, UPF2, AMER2, PIAS4, ARFGEF3, SOCS1, LRP3, VIPAS39, NXF1, RFX7, MTHFD1L, ZNF287, PCDHA4, CEMIP, CASKIN1, DTX1, DNASE1L2, LURAP1L, NRDC, PCDHGA5, SELENOH, DNAJC1, KIF15, CNOT12, TMBIM1, ZNF554, SPATA4, ZNF426, FOS, RASAL1, ENTPD1, DHX58, TNK1, BICD1, CFAP36, TMEM121B, PHIP, HAPLN3, GGT5, SGSH, PRPF19, ARGLU1, ATRX, SLC10A2, PTDSS1, SPZ1, PAX3, TJP1, TIMD4, RBFOX2, DYRK3, UBALD2, ZNF107, KRT6A, ALPK1, XDH, TMEM181, LRP6, DPP4, OR5K1, KCNQ2, TNFRSF10D, GNA11, P3H1, SLC35F3, BEST2, KLHL22, SATB2, RUVBL2, UPP1, RHBDD2, PYCR3, ACOXL, LTF, BTBD7, CUZD1, PPP1R18, TOX4, EPHB3, GNAS, PRKD2, ZNF600, POLR1A, MACF1, TBC1D1, TRMU, PRKDC, RPS18, WDR33, TOP2A, MS4A2, SEMA3B, TRMT11, SLC2A7, PNPLA2, NOXRED1, UBIAD1, SPTB, TGM5, BUB1B, ATP5F1A, ZNF700, ZMAT5, CCNJL, JMJD8, NCOA6, LIPE, H1-2, NUP210L, DENND1C, PLAGL2, CNOT1, YTHDF1, ATXN2, ATF4, PPP2R1B, EIF4G1, INPP5B, PIDD1, CCDC120, MYO16, CAPN10, ZNF746, ATXN7L1, NR2F1, KLC1, PDK4, PAK1, SLIT2, LPL, SERPINE1, RAB11FIP3, VARS1, FLII, H2BC14, PRKCE, DGLUCY, CACNA1I, MYO3A, CELSR3, SLC23A2, UACA, NEURL1B, OBP2B, SZT2, POU2F2

Column: cd-21-0291_supplementary_table_3_suppst3.xlsx-GBM065_Re-4-Ensembl_Gene_ID
Caption: Click here for additional data file
Genes (471): PODXL, PCDH12, TAS2R38, SULT1C4, FAM78A, IFNAR2, PYGB, OR51L1, OR10G7, ZSCAN16, CHAF1A, FUT7, MDH1, KANK2, KLHL26, EPHB4, FAM110C, CAMLG, FAM131A, KMT2C, PAPOLA, MCL1, KIAA1549, SIX4, IL1RAP, ANKMY2, REM2, CPXM2, LIMS1, GFM2, FZD9, MAN2B1, ZNF112, WRNIP1, IL20RA, GOLGA6B, RRP12, SATB2, FAM161A, CLCA2, DYNC1H1, KRT76, MYOF, PXDN, BRICD5, TG, ZNF816, SPRED2, PADI4, CREBBP, UGCG, DNAH9, USP9Y, TRPC4, ADCY10, DHODH, MFSD11, ZNF263, ITGBL1, EYS, INPP4A, RAF1, CCDC171, MAP3K3, LPAR2, TCF7L2, CELSR1, ALMS1, ZNF711, STIP1, DOP1A, EMD, TMCO5A, PPL, TAX1BP3, MIEF1, NECTIN2, CASKIN2, MAPK8IP2, SLC5A11, VTN, F2R, PRDM9, NUBPL, INTS11, PCCA, GBF1, ZC3H12A, CHRNA3, DISP3, ACACB, XRCC6, VWCE, ADCY7, KCTD6, STUB1, RP1L1, ZNF804A, ARHGAP1, MFNG, ANK2, ZNF516, DMAP1, CAPN3, DGKZ, TMEM107, WDR18, NLRC4, UNC93B1, IQGAP1, ICAM2, NCAPH, FAM222A, TCEA2, LRRFIP1, ST14, SSH2, KRIT1, ZBTB21, TBL3, CLIP3, BRSK1, ARMC5, ZNF75D, ATP4A, EFL1, ROBO3, HS3ST6, HK2, INCA1, CPEB3, KCNQ4, MORF4L2, TAF4, CCNI2, CYP39A1, PODNL1, ZXDC, GGN, PCIF1, AP3B2, TFAP2E, CABIN1, CTCFL, ODAD4, BEND4, EIF1, ECPAS, DNAH2, CCT4, KIDINS220, PACRGL, GANAB, ITPRIP, PIEZO2, ADAMTS18, RSBN1, SMARCA2, CSMD2, CLTC, NCOR2, CDCP1, USP3, ARHGAP35, ZNF750, ANKRD12, KCNK3, MLF1, NRG3, ITIH1, DGCR2, KMT2A, ZNF687, H2BC17, OLFML2A, DLD, NUDC, SEC16A, CLEC14A, DYRK3, SREBF2, NOD2, PLCE1, TP53BP2, DAAM1, JUNB, LEPROTL1, CLPTM1L, RBBP6, BCKDHA, MTFR1, CD36, SIPA1L3, CFAP92, TMPRSS9, COPB1, KCNH8, ZNF41, TP53RK, BDH1, CSMD1, FASLG, UTP6, MYO1B, ZIM2, RTP5, FNBP1, KIF1B, SLC43A3, MRPS34, EHMT1, HS3ST4, PDZRN3, SPTLC2, NXPH4, TMTC3, TECTA, UBA6, HCN2, KCNG3, OTUD3, KIRREL1, ASB16, GALNT10, MOS, PSME1, KLHL5, FKRP, BHMT2, MRPL24, TH, ZBTB38, ADGRV1, DST, CAPN5, ITLN2, ZNF33A, KPLCE, BTN3A1, COA8, TAFA1, SLC39A8, ZNF831, MICAL2, GARIN5A, YLPM1, MYO10, GGPS1, TBC1D9, ATM, ARFGAP2, DZIP3, PDGFRB, CLBA1, TFAP2C, CNTNAP4, GRIA4, ATXN1L, CDK12, FBH1, NOM1, TMEM200A, DKC1, ADGRF3, PHKB, MPDZ, CDH19, CAMK2N1, C9orf57, IQSEC2, EMILIN2, PSMD3, CYP2F1, MLC1, NISCH, M1AP, SPTBN5, NKX3-1, IRF2, SLC26A5, TREX1, ATP10D, PDLIM4, MAGI2, IFT56, AKAP6, RNF212, SPAG6, SLC23A1, TMPRSS2, SPDEF, CDY2B, SYN1, ZMYND19, CFI, SLC10A1, H2BC14, MRPS22, PDK4, CUBN, NFKBIZ, NRK, MINAR1, NPC1, NUDT14, CH25H, LGALS9B, LHX2, ZFYVE1, ADCY6, FBN3, RBP3, WASHC2A, PBX1, POR, C9, CACNA1E, HSPA4, BMP8B, DDX47, NPHS1, LUC7L, MORC1, EOMES, EIF1AD, DNAH3, SLC24A2, ARSJ, BSN, TRAT1, ZNF157, TRIO, EXOC1, ACO1, KRTAP25-1, NHERF1, CORO1B, SNX8, PLCG2, PPARGC1B, TJP2, PCDH8, STAT5B, NBAS, AP1S3, C4orf54, SBF1, PDS5A, SCP2, ATF7IP, PBX4, SMIM12, TMEM201, HMGCR, MARS1, ULK1, PPP6R2, CHRNA5, TMEM80, NOTCH1, DYNC2I2, ZC4H2, BLTP2, NEB, CTSE, DPYSL5, ZMIZ1, FAM9C, ADH1C, FOSL2, TAMM41, SLC5A7, LPAR3, GAREM2, COL4A1, MAN1C1, RHPN2, CTH, PPM1D, SPTA1, SLC4A1, ANKLE1, ZNF3, FAR2, CDC23, FCRL1, ADAM17, POFUT4, RAB5C, ACKR1, PEPD, HEATR5B, ZNF32, ATP8B2, GIPC1, RNF169, R3HDM2, CFAP298, MAGIX, SOD3, TMEM94, STIM2, ABL1, VWA8, ACSL3, SRRM1, SMG9, NSMF, OR51D1, EXOC3L4, VPS9D1, AVIL, DPEP3, CACNA1D, XRCC1, ZC3H4, B3GLCT, TEX11, COX19, RAB3A, SOX9, DACT2, RHNO1, NYAP2, NRROS, OPN3, ANKAR, ARHGAP36, SRGAP1, SEZ6L, A2ML1, FLNB, COP1, ITPR3, ETS2, RIOK3, GPRC5D, SEMA4D, SETD2, BMPR1A, USP32, FAM13A, GATA5, FBXL17, PCDHGC5, INMT, EBLN2, VEGFC, ZMYM3, STIM1, MSX1, CSPP1, RHOA, TBC1D2, SLC45A3, TTF1, CUZD1, KLHL4, COX15, CTBP1, VWA2, PCNX1, TMEM39B, IFT22, INPP5J, LRPPRC, INF2, CDK15, OR6K6, SCN8A, POC5

Column: cd-21-0291_supplementary_table_3_suppst3.xlsx-GBM065_Re-4-Gene_Name
Caption: Click here for additional data file
Genes (472): NRG3, BRSK1, LPAR2, C4orf54, EYS, MYO18A, CCDC171, SREBF2, KMT2C, PODXL, GRIA4, CLPTM1L, CLEC14A, ATP4A, ALMS1, TAS2R38, STIP1, RHPN2, PDGFRB, MYO1B, STAT5B, INPP4A, BSN, ITPRIP, TMEM200A, MDH1, SLC26A5, TMEM80, SEZ6L, KIDINS220, ARHGAP1, CDH19, SULT1C4, RP1L1, KCTD6, ODAD4, SNX8, DPEP3, AP3B2, NOM1, GIPC1, ATF7IP, OTUD3, CLBA1, HCN2, HK2, POC5, NUBPL, ZMYM3, PCIF1, TP53RK, ITIH1, PODNL1, HSPA4, SLC45A3, TRPC4, LPAR3, ZSCAN16, EPHB4, DKC1, HS3ST6, SSH2, MAGI2, SPDEF, UBA6, PPARGC1B, SLC5A11, TMEM201, MRPS34, RNF169, TAFA1, MLF1, PCDH12, MFSD11, CFAP92, MRPS22, USP3, PAPOLA, SPAG6, NLRC4, POFUT4, CAPN3, RHNO1, INTS11, DGKZ, BRICD5, RIOK3, OLFML2A, NKX3-1, COX15, PSME1, PCDH8, SIPA1L3, FAM9C, C9orf57, TTF1, KLHL26, CFI, ZNF750, PCCA, UTP6, B3GLCT, CUZD1, DYNC2I2, VPS9D1, MSX1, MYO10, LRPPRC, IL1RAP, M1AP, NSMF, ITLN2, RSBN1, ZNF687, SOX9, ATP10D, PPL, LGALS9B, TH, KIAA1549, MINAR1, ZNF41, NCOR2, ZIM2, CPEB3, TAX1BP3, GANAB, TFAP2E, DOP1A, R3HDM2, FAM78A, FAM222A, COPB1, SBF1, UGCG, DST, COL4A1, MFNG, MAN1C1, PHKB, STIM2, CASKIN2, OR10G7, TECTA, BTN3A1, MAPK8IP2, KRIT1, FBH1, TRAT1, PCNX1, AVIL, FUT7, ZNF831, DNAH9, POR, RHOA, KLHL5, C9, GFM2, DYNC1H1, GGPS1, ANKAR, CLTC, ZC3H4, TMPRSS9, CCT4, F2R, NBAS, IFT56, NXPH4, ZNF75D, CACNA1E, INMT, RBP3, PDLIM4, TMEM107, IFT22, CLCA2, ARMC5, CHRNA5, SLC23A1, PACRGL, IL20RA, KANK2, REM2, LUC7L, MPDZ, LIMS1, CFAP298, EOMES, IQSEC2, ADCY10, FAR2, UNC93B1, EMILIN2, TEX11, NISCH, SMARCA2, CTBP1, NOTCH1, FAM131A, BCKDHA, ZNF157, KCNQ4, ICAM2, MORF4L2, PXDN, GPRC5D, PLCG2, HMGCR, WDR18, SCN8A, IQGAP1, TAMM41, A2ML1, LHX2, FBN3, NPHS1, SMIM12, SCP2, SLC39A8, DZIP3, GATA5, EXOC3L4, TMEM94, SYN1, EFL1, CNTNAP4, CH25H, DNAH2, TMTC3, ANK2, CLIP3, CREBBP, SIX4, DMAP1, FCRL1, KLHL4, CTH, PDS5A, EHMT1, ANKRD12, ANKMY2, ETS2, SRRM1, ATP8B2, KRTAP25-1, ACKR1, BMP8B, ZNF516, COA8, FZD9, VWCE, SPTLC2, TAF4, ADAM17, COP1, ASB16, MAP3K3, SATB2, CHRNA3, ZBTB38, MYOF, RNF212, SEC16A, OPN3, TP53BP2, H2BC17, ADCY7, ECPAS, LRRFIP1, NUDT14, SLC43A3, DISP3, RAB5C, MCL1, EIF1, DGCR2, DAAM1, CDCP1, FKRP, ACO1, CDC23, CSPP1, KPLCE, ITGBL1, ZMIZ1, SLC10A1, CAMK2N1, TMCO5A, SPRED2, FOSL2, OR51D1, CSMD1, INF2, PBX1, NRROS, ARHGAP36, SEMA4D, KCNK3, ZBTB21, PRDM9, ARSJ, ADAMTS18, NRK, IRF2, CSMD2, GOLGA6B, EXOC1, ZNF816, KCNG3, SRGAP1, CACNA1D, CYP39A1, H2BC14, VTN, MOS, VEGFC, PDZRN3, GAREM2, TMPRSS2, PBX4, GARIN5A, GALNT10, NHERF1, ATM, TJP2, INPP5J, SMG9, SPTA1, RTP5, ZNF263, CDK12, ITPR3, EBLN2, BLTP2, HS3ST4, ZNF32, CCNI2, ARFGAP2, SLC4A1, GBF1, TREX1, AKAP6, DDX47, NCAPH, ARHGAP35, DPYSL5, SOD3, SETD2, FAM161A, MRPL24, XRCC1, INCA1, HEATR5B, CYP2F1, FLNB, CPXM2, VWA8, SLC24A2, MTFR1, NFKBIZ, ADGRF3, WRNIP1, JUNB, ZNF112, ATXN1L, TMEM39B, MICAL2, YLPM1, NYAP2, FNBP1, KIF1B, CTSE, BMPR1A, EMD, MAN2B1, PSMD3, SPTBN5, BEND4, BHMT2, IFNAR2, STIM1, PEPD, RAF1, ZNF804A, CAPN5, ZC4H2, FASLG, ANKLE1, PADI4, BDH1, RBBP6, CHAF1A, ZFYVE1, MAGIX, PLCE1, FAM110C, CUBN, OR51L1, NPC1, TCEA2, KMT2A, GGN, CELSR1, AP1S3, KRT76, NOD2, KCNH8, MLC1, ROBO3, ACSL3, PIEZO2, CDK15, USP9Y, TBC1D9, USP32, PCDHGC5, ZNF33A, DHODH, NUDC, ZMYND19, OR6K6, CD36, TCF7L2, ULK1, KIRREL1, VWA2, DLD, MORC1, TFAP2C, XRCC6, ZXDC, TBC1D2, WASHC2A, CORO1B, ACACB, PYGB, DACT2, NECTIN2, RRP12, CDY2B, PDK4, TRIO, NEB, TBL3, ZC3H12A, ST14, LEPROTL1, CAMLG, STUB1, ADGRV1, ADCY6, CTCFL, FAM13A, PPM1D, DYRK3, ZNF3, NPBWR1, ABL1, DNAH3, TG, FBXL17, COX19, RAB3A, EIF1AD, ADH1C, MIEF1, CABIN1, SLC5A7, ZNF711, PPP6R2
